Gene lists read by software from the paper's tables and supplementary files (Rummagene). Names were converted to human gene symbols, whatever the organism studied; row order is not kept.

Genes (5): GPANK1 F2 C6orf47 F3 CLIC1
Column: main.nxml-Table_1-Decision_makers

Genes (5): C6orf47 BAG6 GPANK1 CLIC1 PRB3
Column: main.nxml-Table_3-Gi; main.nxml-Table_4-Gi; main.nxml-Table_5-Gi; main.nxml-Table_7-Gi; main.nxml-Table_8-Alternatives; and 3 more

Paper: PMC11140621
